Paper: PMC10881400 (part 2 of 3)
Source: Rummagene, which extracts columns of genes from supplementary tables. Genes are given as human symbols even where the study used another organism, and not in the table's order.

Column: 41586_2023_6984_MOESM22_ESM.xlsx-e-Gene
Genes (2436): ZNF114, SLC6A7, PCDHB9, FAM131C, GRIA4, GOLGA7B, JCAD, DMKN, AUTS2, MAGEH1, FZD9, GRP, TMCO4, P2RX6, LAMA3, IGFL4, TMEM54, SPRYD3, CRYM, CGREF1, SCUBE3, CSMD3, SCN11A, PRTFDC1, ACTR3B, PODNL1, ABCA9, B3GNT4, PLCG1, IL7R, ALOX5, C1QL1, CHRNA2, ARHGAP8, ADCYAP1, EPPK1, CLDN19, GPR160, HHAT, TRPC7, MAOB, SORBS3, ZBTB20, NCEH1, PRKX, MLC1, GAS7, ALDOC, PPP1R3A, NPTX1, PRR5, F7, SMARCC1, RORB, RAPGEF4, PLA2G4A, KCNH4, CRHBP, TNFRSF11A, CHRNA3, HAS1, JAK3, TRIM21, SLC67A1, EEPD1, RBMS3, DGKK, KCNA2, MITF, SCML4, CD163, NPNT, TSHR, DAAM2, TMEM229A, OLFML2B, ADRA1A, DNASE2, FAM167A, CDHR1, ARSG, CX3CL1, BATF3, SSH3, AQP5, PCOLCE, HIBADH, RFLNB, RPL6, FUOM, FHIT, AP1M2, EIF3CL, COL8A2, FAM78B, EMP2, TXNIP, MATN1, ACTA2, DSC2, GNG12, ULBP3, SLC25A13, PLSCR5, SACK1G, BNC2, KLHL13, FOXP4, FAM229A, NEURL1, H4C16, PAMR1, SLC35F4, PROC, FOXP1, TMEM163, S100A10, COL23A1, KCNA1, CYS1, SULF2, KCNA5, CTSZ, SYT7, WEE1, PTPRZ1, LACC1, GRIN3A, GBX2, ESRP1, HDAC9, MAMLD1, LINGO2, ADAMTSL5, ARHGAP28, P4HA1, ACOT9, SLC34A2, ANKRD34B, ADCY2, SSBP3, PALM2AKAP2, SETBP1, OR2W3, DYNLL1, SEMA3E, IGBP1, ZNF85, STC1, RD3L, AK4, RPP25, SLC24A2, ZNF80, BRINP2, GABRE, LY6G6C, RBPMS2, TNNI1, TLE4, RGS14, GABRB2, ISM1, PCDHGA3, SH3RF3, DNAJA4, GALNT9, SCN4B, ALCAM, SLC1A7, WFDC2, SMPDL3B, CNGA4, GDA, GBE1, PRR16, CGA, LBH, AKAP5, N4BP3, PLK3, GOLT1A, ALB, GABRA1, MYH6, THBS1, SPA17, KLHL14, SULT1C2, HOMER3, LMNTD1, PPP1R17, HRC, NT5C1A, CD9, CALY, HMSD, PRKCB, HLA-C, TLCD4, MACF1, TRPM6, DISP3, LRFN2, CCDC159, DIRAS2, PDE11A, C1orf216, NPFFR2, MMD2, CRYAA, SHISA3, SFRP2, COL14A1, UAP1L1, TOX2, QTMAN, SLC6A1, FGF7, GPRIN2, COMTD1, KCNJ16, LGALS2, LYSMD2, DSEL, SLC7A14, FFAR4, PGM5, BST2, NR4A2, SLC26A11, ATP8B4, HRH1, PLAAT3, MLXIPL, H2AJ, CIROZ, GRM8, DEUP1, RANBP3L, RCC2, PCDHA5, KLC3, STOM, CD69, CLEC2D, NWD2, HLA-DMA, PCDHA10, CACNA2D3, CXCL12, RPGR, TMEM225B, DENND2C, CRPPA, NMRK2, ZNF83, C4orf50, CRYBG2, CRHR2, CLDN5, ZIC3, MOXD1, PCDH18, CD164L2, RBM24, NPTX2, CASQ1, TCEAL5, SLC44A4, COL17A1, YBX2, SCG2, SEMA4G, ACTRT3, ARHGEF16, VSTM2A, TEX38, MBTD1, RNF207, LRATD1, CHPT1, XK, LGI1, ERV3-1, CHD7, CELSR2, CBS, PLD1, WNT10B, TRHDE, XYLB, BHLHE41, CAVIN4, ARHGEF6, CHST3, SH3D19, FBLN7, SPMIP8, SELENOM, F12, CADPS2, SLC18B1, ART5, CLCNKB, REEP3, BARHL2, KISS1R, CHRD, FUT1, LYNX1, EGLN3, GAL3ST1, PLP2, ZDHHC14, PPP1R14C, OAS3, GPR176, DDIT4L, SMIM24, EPHA10, CNTNAP5, PRICKLE2, INPP1, FRAS1, RTL1, GRAMD1C, CCT6B, CYP4V2, ITM2C, LCT, TAFA4, SSTR5, TMEM132C, BAIAP3, ADGRG2, SLC5A2, CNN2, RPS3A, ADA2, SGCD, FMNL1, RETREG1, WNT11, POU2AF3, RPL13A, CSPG5, TTR, RIT2, TXLNB, SIGIRR, KIF12, GRM1, HS3ST3B1, SERPINA5, TSPAN19, ELOVL7, CYP4A22, ZNF878, MGLL, HSPA2, PDGFC, SORCS1, GRIK3, SLC8B1, IL17REL, PTPRB, NOTUM, STARD6, ADCY1, QPRT, GAREM1, KCNF1, CDH12, PNMT, PTGER2, ADAP2, IGSF21, CRIP1, IL1RAPL2, LPA, CEP126, SLC36A1, CD83, IPCEF1, TEX15, SLC6A9, ACTN1, NXPH1, TRIM66, CECR2, AOC3, ENAM, PABPC1L2A, CA7, MMP14, RPS20, COL22A1, ARHGEF3, CD247, HHLA1, RNF128, KCNQ5, PDE4C, CSAD, CHRDL1, FGF12, PLPP2, VEPH1, PRRG3, KCNS3, HSPA12A, GABRR1, CPXM2, SDSL, TIPARP, TBX19, CALCR, LRRC8C, PCDHGA9, LMTK1, CCL2, HTR1F, PTPRE, NMBR, TP53INP1, FUT7, FAM209B, LHX1, GPR179, TBC1D8B, FLRT2, CDK18, NDRG1, TDRD9, JAKMIP1, OPCML, MTUS2, PGM1, TRPV2, KCNC2, ELMOD1, RGPD1, CRTAC1, ABHD16B, IRX3, HSPB3, RIN2, SSTR1, RPL7, GREB1L, APOC1, CACNB2, DUOX1, CLDN18, EDNRA, GRK1, COL19A1, ZFP92, THSD4, PLG, HTR1E, DERL3, TMEM88, MTLN, VWC2L, EPCAM, FREM3, UNC5C, CD164, TC2N, FRRS1L, HGF, HSPBAP1, PPP4R4, COL15A1, KCNQ3, GALNT12, SP9, PLCXD3, PABPC1L2B, SYNDIG1L, DIAPH2, SSC4D, SLCO1C1, FBXO32, RAP1GDS1, IGDCC3, LTB4R, CHRNB4, IFT27, NFE2L2, SHISAL1, SPTB, CD40, PCDHGA10, WDR64, PCTP, KLK4, PDE6B, CDH20, CALCOCO1, INSRR, STAT5A, CACNA1D, CFAP91, FGF2, DUSP16, MYBPC2, SNCA, CBLN4, GLRX2, LYPD6, BMP3, CRX, ETV1, DAPL1, TGM3, NIBAN1, ZBTB38, FAIM2, TTC39A, ST6GAL2, KCNV1, RPL7A, DNAH14, KLB, IGFBP6, ITGBL1, DSP, WSB1, HPD, NAP1L3, PDE1C, RGS11, GABRG1, ATP10B, FRMPD4, FAAP24, IGF2BP3, PPP2R2C, ENPP3, ADGRG6, ENO4, TAC1, CHST7, ERICH6B, CAMK1G, TIAM2, GNRH1, B3GALNT1, PCDHA7, APOLD1, GPR88, SCEL, DNAI4, PLEKHG4, TSPAN15, TPSG1, GPNMB, ALDH1A3, ANGPTL1, NAT16, CAPN12, PRSS56, ARAP2, PARP14, LGI2, CPNE4, ST3GAL1, PITPNM2, PHYHIP, SYN1, KCND2, RBPMS, ID2, LRP1B, EDN3, PAWR, CDH1, RPH3AL, TRHR, DOC2B, PENK, SPRY2, KCNJ3, APLN, SCGB2B2, ELL2, GABRA5, SLC4A10, SEC24D, WIF1, PPFIA4, RBM20, RASGEF1A, ASB2, BTG3, SP8, GRM7, PLA2R1, FXYD3, GALP, PPP1R16B, OPN4, MUC3A, TLE1, GLB1L3, DRC11, COL6A5, CHD5, CES5A, ARAP3, GCNT3, KDM3A, BTNL9, RAD51AP2, ACVR1C, PCOLCE2, CD55, STK32C, PER3, EPB41L4B, TIPE1, CCK, KCNE1, DLX2, IL7, LRRC73, FSTL5, TESC, TMC3, KREMEN2, CCDC85A, MYO7B, DGAT2, MAN2A1, CD74, SENP7, RHOV, HS6ST3, SLC30A10, ZNF695, RASGEF1B, MAST4, PARM1, CYP4Z1, PCDHA8, GSX2, ANK1, REPS2, PCDHB11, MMEL1, ULBP2, RPS13, EPHA6, SYNPO2, PCDH17, NPFFR1, DDAH1, ANXA4, A4GALT, MAGED4, SLITRK4, CPNE9, KCNN2, ACHE, CACNG5, CLEC4A, NDP, KBTBD12, VDR, NRIP3, LRRTM1, EPDR1, KYNU, PRODH, ANXA3, PYROXD2, GUCA1A, CPNE6, SLC17A6, GLP1R, ANKRD65, TLE2, NEK7, UNC5A, EPAS1, ARHGAP20, DNAH5, TACR3, STAC2, PTCH1, PRKCE, CADM2, LHFPL5, RARB, SHOX2, F10, ADAM11, FAM81A, BCAM, HTN1, FOS, NOSTRIN, GPC6, LGI3, SSTR3, BTG1, PPEF1, PIK3CG, HAS2, TNFRSF10B, GPC2, AMIGO2, SWAP70, LDHD, POLR3G, DENND1C, UPP1, PLEKHH2, ASCL1, KCNA4, LINGO3, AARD, DCDC2, BTN3A2, DNAH3, MICAL2, SYBU, FAM114A1, RPH3A, SYNE3, COL25A1, ARFGEF3, PCDH20, FAM3C, GPRIN3, SLC7A4, UTS2, PHF21B, PLCD3, COBL, KLF9, CHDH, TBC1D10C, ZNF763, P2RX2, INHBA, ANKDD1B, LRRC75A, UBXN6, ENTPD2, SYT12, PRKAR1B, SDIM1, ALDH8A1, CCDC198, TINAGL1, UBASH3B, FILIP1L, NMUR1, RBBP8, KCNJ2, NETO1, SLC19A3, HBEGF, ZPLD1, LIN7A, ANGPT4, PRKD1, GEM, ITM2A, DKK3, IGDCC4, COL4A3, COA7, PELI1, C1QTNF1, PDLIM4, PRKCH, HTRA1, CILP2, RAX, MYO3B, DOCK10, NCCRP1, INPP4B, HEPH, USP2, TMEM144, CHST13, SOSTDC1, SIK1, SLC22A4, ITGB6, LRRC56, PPARA, RIPPLY2, GASK1B, CHST6, TRPM2, PITPNM3, TRIM71, BACH2, IRF4, MCHR2, EHF, SERPINB6, AHR, KLF10, EIF3L, CHAT, SHISA6, DLX1, MAP7D2, GREM1, B3GALT2, PALD1, AOAH, ZC3H12D, IFI6, ITGA11, SPX, ADAMTS7, PRAP1, DDR2, MRM1, CES4A, PTPRK, ADCK2, HTR1A, BIRC7, MAML3, RYR2, RAB6C, FCER1G, ENPP5, PODN, SIRPA, BLVRB, ANKRD22, DOC2A, LIPJ, ATP1A1, OC90, PTRHD1, ZNRF3, GPR3, FBXO2, TMEM64, ZFP36L1, TENM3, SLITRK3, SLC13A5, P2RY1, MUC19, APOB, LARGE2, COL4A4, TMEM117, NSF, FRMD3, HCK, SIAE, NENF, ERICH3, HLA-DPA1, ANKDD1A, MYLK, TSPAN33, RELN, HRH2, TNC, DUSP2, CREB3L1, SST, NHERF2, SLC16A7, SLC44A5, SPTBN4, HLA-B, PDE5A, BRINP3, CEP152, ZSWIM4, SH2D3C, RGS7BP, GABBR2, MYD88, FAM43A, SERTM2, NAV2, TRIM38, ABO, KCNN1, LCNL1, HES7, WNT7A, ABLIM3, CYBRD1, IKBKE, CHRM5, CRABP1, ADRA2B, ECE2, ALPK3, TFCP2L1, FBXL2, GMPR, GNAI1, MASP1, IL6R, AHNAK2, KCNG3, KCP, SYT9, WNT16, CIT, GFRA3, PLIN5, LRAT, LRFN5, FRMD4B, NPAS1, RPLP0, DRD5, PHF19, ITPRIP, OSTF1, ZNF365, WNT7B, LPIN3, TMEM125, ATP1B1, CRYBB1, FAM241A, DBH, SPATA46, TMEM52, ITGAL, SH2D3A, MAGEL2, NKD2, TACR1, LAMA2, ZNF469, PRKCD, SHH, EIF4E1B, HLA-DQB1, PER1, ACSL6, C1orf226, TMOD1, CACNG3, TNNT1, GAD1, PHC2, PAPPA2, PDE6H, MMP2, MAFF, EPHA8, CALHM1, ZNF423, CALB1, BBC3, PPARGC1A, ITGB4, IRF5, RPRML, DUSP6, IFIT1, NIPAL1, DNAH9, EDNRB, B3GAT2, BEST1, SOCS2, SLC22A15, FGD5, NPL, ISM2, STARD13, ABCC3, SYT15, ATOH7, CRACDL, ABCG4, VSTM2L, STON2, ZNF703, ADCYAP1R1, RASGRP1, JUND, GRAMD2B, CCDC77, PCSK5, MCHR1, TRIM9, AQP4, HOOK1, DUSP1, KLRC3, C8orf34, TSHZ3, NREP, TRPM8, CITED4, DEPTOR, SYT16, ARID5B, PTGDS, HTR1D, CITED2, TMED3, APBA1, IGFBPL1, SHFL, ADRA2C, TRIM14, GGT5, ALDH1L2, PID1, RAP1GAP, IZUMO1, VIPR2, ATL3, EVC2, NELL2, GCK, CLU, RAB31, SHC3, ANKFN1, TMEM35A, KCTD8, MAL2, KIF5C, LRRC15, ATP12A, GPR12, ARHGAP18, ZNF117, KIF6, ELFN2, NRP1, PLXDC1, PKP4, SAT1, PPARGC1B, CHRNA6, HLA-DQA2, OR7D2, FOXN2, IRAK2, BMPR1B, RND1, RASGEF1C, CACNA1G, DOCK9, DOCK6, RTKN, TTC27, ETV5, EPHA1, SGK1, TMIE, LIPM, ABHD6, F5, LYPD6B, PCDHB13, NBL1, SPINK13, SGK2, NTSR1, ICA1, BEND6, FAM171B, UBXN8, ACE, GRID2IP, SLC35G2, CPT1A, GAREM2, SAMD13, CD3D, FLT3, CTNNA3, GNAL, CRYBA1, PTGS1, ETV4, FERMT1, MAGED4B, SMTNL2, TIPE3, SLC5A4, SLC22A17, SYNE1, ARHGAP30, MYH14, CARTPT, ZNF483, EPB41L3, LAMB3, EXD3, VWA5A, NLRX1, OPRM1, MUC2, PALM3, ANTXR2, CNRIP1, HTR7, SAMSN1, FGFRL1, BCHE, ENTREP1, PROCA1, ABCB1, FAM221A, UBE2G1, PCDHGC3, PPP1R1B, FOSB, MSTN, OGDHL, GPR83, SOX11, KIF4A, TMEM132D, ERFE, THPO, SYP, SFRP4, TRAF5, MAP1LC3A, NDFIP1, EGFL7, GALNTL6, DAPK2, WFIKKN2, AHSG, ARHGAP6, PAM, PLCB1, VSNL1, SATB1, SLC9A7, VWA5B2, TGFBI, IQGAP2, PRKG1, SAMD12, CDC42BPG, PLCB3, SLC25A45, LRTM2, GALNT18, ANKRD9, CPNE7, PTGFR, OSBPL10, ME1, HS3ST4, RND3, SYT3, SLCO4A1, KLF5, ABHD3, TNFSF9, ANOS1, THBS4, MATK, PPIL6, TRIM67, C1orf210, TLR9, BACH1, JUNB, RTTN, KLHL6, DDN, FABP3, STRA6, CX3CR1, MSN, GFPT2, TMCC3, RAB29, KANK3, FADS3, ZDHHC22, PAQR8, LGALS3, TAP1, LRRN4, FRMPD1, PDE8B, VKORC1L1, NECAB2, ARHGAP22, RHPN2, KCNIP4, JADE2, RGS6, LYPD5, SAMD11, DOK5, LRRK1, IL17RC, PTPRN, RSPO4, ABCC11, GAS2L1, COBLL1, EIF5A2, HOMER2, FAM163A, PNMA5, MARVELD3, SYNE2, C1RL, USH2A, SLC29A1, SCN7A, TEKT3, TNFRSF1B, GPR157, CES3, RASAL1, ZNF66, RIN1, FAM110C, GNRHR, MEIS1, PTPRD, MBP, ADARB2, PLAC1, GABRB1, NCBP3, STAP2, LDAF1, RHEBL1, ACKR3, EDARADD, RIIAD1, SSTR2, PCDH10, ERICH5, ZNF385D, PACSIN1, PELI2, FADS6, DGKB, PNPLA5, PIK3CD, CFAP68, ARHGEF1, RASGRP3, C2orf72, CCKBR, STAMBPL1, CD82, IL27RA, DRD1, DOCK1, HAPLN1, GAS2L3, EIF2AK3, CHMP1B, OPRK1, MOV10, CREB3L4, SPRY4, CLCNKA, SPIN2B, DLC1, SPRED3, STAB2, VCAM1, DGKA, TAFA1, KIAA1671, TRIM49, PHLDA1, SYN2, FSIP1, ABCA10, C1R, ABTB3, CDKL2, EPOP, KITLG, RBFOX3, CHRM3, CYP4X1, SACK1H, ADAMTS16, MPP1, LGALS3BP, POPDC3, IAPP, VGF, EAF2, FIBCD1, GREM2, SYT4, NR2E1, SPINT1, SCN5A, POU3F2, RGS19, CYP26B1, MYOZ3, GHRH, PHACTR4, PERP, ABCA8, MYH7, RBP4, CNTN5, CAST, SIX3, GOLGA8R, IQSEC2, BAALC, HCN1, FLT4, CYP4A11, HPGD, CPA6, TRIM58, PPM1J, VEGFA, SLITRK6, CHRM4, LSMEM1, EPCIP, EPHB1, CHST2, SGSM1, C19orf18, OR2L13, DIO3, AGPAT2, RPS11, PTPRH, TMEM238L, CEBPB, TAGLN2, HCLS1, PLD5, IGFBP5, KLRK1, ERBB4, GDPD2, TSPO, CRYBB2, SLC66A3, LUM, TMEM151A, VTCN1, ANKRD18A, MPIG6B, KREMEN1, GSTM4, EGFL6, SV2B, ARHGAP29, RIMS1, LRRC32, HTR5A, LHFPL2, HAP1, ZNF860, CYP2E1, PACSIN3, RTBDN, HMG20B, PLCD4, ZNG1E, STAT6, RPL23, AVPI1, MGST2, PLCG2, MBLAC2, STXBP6, CDH18, FREM1, SLC15A2, AKAP7, CHODL, ZSWIM6, KNDC1, WLS, FTO, SNTG1, MT3, IQANK1, SCN4A, ASIC2, KIAA0319, VAT1L, JDP2, WWC2, PDGFA, CCDC190, DCT, SNRPE, OTOGL, DPP7, NRP2, INF2, F13A1, ZNF771, BCAN, GPR39, SYNGR2, GAL, TCERG1L, FAM174A, INSYN2A, SYT13, SYNPO, ST6GALNAC2, RGS9, ISOC1, THRB, KLF12, PHKA1, CSPG4, NPAS4, RAMP3, OLIG1, LAMC2, GYG1, HCRTR1, NT5DC3, TMEM108, OXCT2, RAMP1, SERPINB9, PTER, PTPN3, PROX1, TNFRSF9, CALN1, GABRA4, PIP5K1B, MEOX1, TBR1, PRNP, ANO7, ANO5, ADAMTS18, APOM, WNT9A, FOXO1, SLC25A43, LTF, PAPPA, BPIFC, CHSY3, SEZ6, PLEKHG6, KHK, TRIM29, DLGAP1, MGARP, PRAG1, SYTL5, S100A6, PLOD2, IFI44L, TNIP3, SHROOM1, MC4R, GDAP1L1, CA8, PLPPR1, FBXO27, SCRT2, AK5, FANCL, SARDH, C3orf80, LGI4, C3orf70, CHRND, COL13A1, KHDC3L, NTNG2, EFNB2, TMTC2, PRELID3A, TICAM1, ADCY8, GRIN2C, NWD1, TRMT9B, DNMT3B, CDH9, RIOX2, BCL3, DEGS2, LRRC36, GARIN1A, PTGS2, PCDHGB7, PDE1A, EBF3, ADGRG5, ARID3C, ZNF367, PPP1R13L, LAPTM5, PTH2R, MN1, DOCK5, MOB3C, ZNF43, GNG7, MAGIX, HLA-DRB1, PPP1R14B, TMEM196, NXPH3, FOSL2, GRIK1, BCL11A, C14orf180, C1orf94, AMDHD1, FXYD1, MYO5B, BLK, SLC2A13, ARX, PCDHGB1, TFEB, ASPG, EFHB, TRIM47, SGMS1, UBE2E2, ANGPT1, SIDT1, PLPPR4, LHFPL3, NSG2, ATG9B, ADAM28, RYR1, FOXE3, POSTN, PIK3IP1, NKAIN4, CRYAB, GTF2IRD2, AGAP2, CHI3L1, NRG1, RPL3, ARHGEF15, ATP1A2, NTS, ADGRD1, C1orf115, BMP5, HPS1, LANCL3, CLNK, RPL34, NFIC, STUM, RET, PCDHB6, KLK13, NIPAL2, TRPC4, KCNH6, IFI44, RAC3, DIPK1C, TRIM25, VIM, VWA1, TYRP1, PCDHGB2, OCLN, XBP1, PPFIBP2, IGF1R, CARD10, DGKG, MCF2L2, HSPH1, HRK, DLX5, NEFL, RASIP1, AGER, ID4, TSHZ2, LNX1, KDF1, ADGRL3, TCIM, RPS19, ATG4C, GRPR, EGR3, DNAJC6, RASGRP2, DCHS1, CD274, SNCB, FILIP1, PPM1B, P3H2, JAKMIP3, CLC, SMOC1, RXFP1, KCNH3, TNR, UST, BSPRY, TJP3, TPD52L1, CILK1, FIGN, SPTSSB, REEP5, KCNH5, KCNQ1, PROS1, KIF26B, PCDH8, CABP1, FRRS1, LPL, PAK6, EGR1, TRIP10, TCP10L, AHI1, CREG2, ST8SIA5, KIT, MYOZ2, LRRC55, FAM43B, UNC5CL, SERPINE2, GDF10, PKD1L1, ACOXL, KCNAB1, ADCY7, MCM7, KDM7A, FUT9, AR, GOLGA8T, TAP2, FGFR2, RALYL, NPPB, GJD2, DNAJC15, ANKRD55, UTS2B, ANKRD34C, CNTN4, RAB3IL1, ZNF93, VSX2, TFAP2E, PDYN, YPEL2, IQCJ-SCHIP1, CASKIN1, CHRNA4, TEX29, PRND, ATP2A3, ETS2, RYR3, PRPH, ABLIM2, ATP1B2, TNS2, RGS7, KCNC4, SHD, PNCK, P4HA2, CRACR2B, CNTN6, NELL1, MAN1C1, KIRREL2, MAP3K21, LURAP1, PLEKHA2, AIRE, MMP1, NPHP1, FAH, SOWAHB, ADM, MPPED1, DNAJC12, CPNE8, NRARP, FAM153A, OTOG, CD47, GSAP, CDC42EP2, NOS1, L3MBTL4, ADAMTSL1, CAMK2B, SNX22, ATP23, CDH13, ICAM5, NPBWR2, PTPRR, ESYT3, ITGAX, EFNA5, PARP12, DCAF4L2, JPH1, TRIM17, RPS27, CLDN3, NPAS2, ADRA1B, FLACC1, TMEM131L, CLDN1, SEMA3D, PRLHR, MFAP3L, SOHLH1, IRAG2, CXCR4, RASD2, NR3C1, IL13RA2, CFAP221, SLC6A12, COL6A2, CCNA1, SLC8A3, TMEM74, ABCD2, SEC14L5, HTR4, MAML2, DSCAML1, ITPKA, SKIDA1, HPCAL4, KCNRG, RPS6KA5, F3, ARHGAP36, TRABD2A, NDRG2, SLC26A7, ZDHHC23, HTR2A, HLA-DMB, RNLS, SLC35F1, CSGALNACT1, PDZD7, DIRAS3, RPP40, RTN4RL1, CAV1, SPHKAP, CCDC13, RASGRF1, JAK1, LRRC3B, C2CD2, SLC27A6, CSRNP1, SCN1A, TRPC6, TMEM119, WHRN, FGD6, NR2F2, SLC6A17, ANKRD24, ROBO1, MYC, ACSS1, GIPC3, DNAJC1, IRX6, RPS15A, NEUROG2, PCDHB7, IGFBP4, CHRNA7, KCND3, PLK5, LOXHD1, SEL1L3, NOS3, RCAN3, INSYN2B, RBP1, ZNF503, TES, RGCC, PDGFB, SPRN, MFAP5, RPRM, PCDHAC2, MSANTD1, RPE65, GRTP1, SPATA6L, RERG, RSAD2, OXCT1, HSPB1, SEC14L6, PRMT2IP, H3-3B, IRS4, TRIM64B, OBSCN, PLPPR5, AMPD3, MAP3K5, MAFB, HEY1, BCL2A1, HOPX, KCNS2, RCAN1, GSE1, PSEN2, TMEM130, SLC5A7, ANXA11, ABCC2, TCEA3, GPX3, ZNF714, SLC2A5, INHBE, CLK1, OPN3, PGGHG, TPD52, ALDH1A1, COL21A1, LITAF, C6, ST8SIA3, GPR156, KCTD19, KIRREL1, IRF6, LTBP4, FBP2, ARHGEF5, SERPINF1, SYNGR1, STING1, PKDREJ, HELZ2, HLF, ISLR, ZNF254, ANKRD29, KDM6B, SLC22A2, LMNTD2, GPR26, MESP1, VRK1, PNMA3, MYT1, EBF1, STPG1, HS3ST2, SOD3, NCALD, SIM1, GCH1, CPLX2, PLEKHB1, ZC3HAV1, ASS1, NLGN1, SYT2, SLC7A3, POU4F2, PPM1H, ANKRD35, GRIN1, HSPA6, PCDHA9, PHETA2, AEBP1, ARRB1, PCDH11X, RIPK2, FAM107A, CCNB3, BEGAIN, GABRA6, UBE2QL1, TMEM132E, SPON1, FAT3, GRIK4, CCSER1, IFITM1, LAMA4, ATP2B2, TLE3, RASL10B, KCNK9, GUCY1B1, DUSP26, IRS1, C5AR1, GRAMD2A, IQCJ, ABCA5, CYP26A1, SIX6, PCDHB12, HPRT1, PROKR1, NRN1, SYN3, CCDC33, PCDHGA6, EPS15, EFNB1, PCDHGA4, POU3F3, MID2, ARHGEF25, NPM2, IGFN1, IMPG2, CTSS, RASSF7, TESMIN, ZEB2, NEUROD4, CYP1A1, CHML, PRSS16, ATP10A, PDE7B, GABRG3, COL20A1, CNTD1, KCTD4, CACNA1S, SLFN11, ZCCHC12, ANK2, ARHGAP26, AP5B1, BHLHE40, APOL2, ZNF100, RGS4, ACTN2, SAMD4A, CYP2S1, KIF17, RASL10A, POU3F4, LY6H, LRRC39, NCKAP5, KLF2, RIC3, CPNE5, TAS2R43, HLA-DRB5, UGT8, SLC6A20, KCNJ12, FNDC1, VSIG2, NRGN, PARVG, S100B, ABCA6, TRPM3, VSIG1, HSPB7, PLEKHG2, GAL3ST4, TMEM45A, IGF1, ANKRD34A, FAM8A1, CYP46A1, RTL4, MYCN, TCAF2, MCC, SHB, NXPH2, NTRK1, ATP2B4, MACC1, MYRIP, TENT5A, USP51, IL18R1, B3GNT2, CCDC88B, TMEM176A, SOX4, EPHA5, SYNGR3, GRAMD1B, PLS1, CD6, OXGR1, ECHDC2, PREX1, GLRA3, SCN9A, BRI3BP, CPNE2, NEFH, TSTD1, CEACAM21, BDNF, LRRD1, RPS4X, VWA5B1, PCDHGB4, TLN2, CELSR3, MRAP2, GRIP2, LYZ, IL34, FMN1, TH, SLC22A3, PDLIM3, PCDHGB3, RPL5, FRAT1, FAM135B, BCOR, MMP16, GOLGA6L10, JHY, NGEF, KCNT1, MADCAM1, STARD8, TRPM4, ADSS1, SLC24A3, DCC, CALB2, SOX8, ZDHHC12, ARL4A, TRIM7, TINAG, MDGA2, TYR, CTSK, MYCL, TNN, THSD7B, ASTN2, WIPF1, CYRIA, BFSP1, RGS16, RASAL3, PCDHGA2, SLC1A3, COQ2, KCNQ4, VCAN, SLC44A3, PBX4, TRH, PROKR2, ASIC4, IL13RA1, TMEM200C, PTPN18, TRPC5, TMPRSS3, CLEC2L, PFKP, GYG2, PCSK6, CLMP, GAD2, FOXO4, FAM216B, ENDOD1, DMBT1, RSPH1, ERBB3, NR4A3, DCDC1, TMEM178A, AVPR1B, ARAP1, PDIA5, PGRMC1, CNGA3, EPS8, ZNF217, LTBP3, WFDC1, KISS1, PRDM1, KLHL1, ZNF69, LY6E, RASEF, SCGN, KCNK1, GPR139, ADAMTS9, SLITRK2, ADRA2A, NHS, KRT15, JAG2, JUN, SPCS3, SLC10A4, GRB14, SLC38A3, CRYBA4, FNDC9, KLRC4-KLRK1, SIAH3, CACNA1E, TMC2, SLITRK1, RAB26, MYLIP, EVA1C, PRSS22, ATAD3C, GLS2, C1QL3, SLC7A8, KMO, SLCO2B1, CYP1B1, RAB3C, THY1, RFTN1, HNF1B, LCAT, COL9A2, DLK1, RAB3B, PRPS2, AP1S3, CCDC3, LRRN1, IKZF1, SCN2A, TUBA4A, KLF8, MTNR1A, TMEM229B, SYNPR, PRXL2C, GRIN2B, FGF1, SMAD9, HSD11B2, F2RL1, LIPG, MYH15, SHC4, ZMAT4, HTR6, SYNDIG1, CPAMD8, STYK1, TMEM74B, GRM4, CHCHD10, ARID5A, CUBN, PTGER3, ANKRD18B, CLYBL, NPPC, FZD6, NPY5R, TAX1BP3, PLXNC1, ST8SIA6, GSN, WRAP53, KLF15, GALNT13, MLIP, SMKR1, ZYG11A, ADGRF4, AQP1, SH2D5, VIPR1, NTNG1, NMB, BCL11B, RNASE1, KCTD9, CPEB1, PCDH9, ZNF774, PCP4L1, DDX4, GABPB2, RAB32, UPP2, CYSTM1, FZD5, DLK2, TMEM38A, CREG1, CGN, SHISA4, KLHL24, HADHB, SHISA9, GAS6, LPAR1, NRG2, HLA-F, IL1RAPL1, PSRC1, POU3F1, PDLIM1, PRR29, ZNF491, ARHGAP9, SPP1, DUSP23, FGF17, ADAM32, DISP2, CERCAM, COL16A1, KICS2, OLFM1, ACOT11, HENMT1, GABRA2, TSPYL2, CDNF, UTRN, HACD1, DACT1, BAIAP2L1, RAPGEF3, GSG1L, IQCN, SPARCL1, EEF1A1, NTN1, CLEC18C, PADI2, FAM89B, SCGB1C1, SLC27A2, SPOCK2, HLA-DQA1, NXPH4, SPSB1, DUSP9, STAC, B3GNT5, FGF14, ZBTB16, RHOC, FBLN1, BEST4, NDUFAF4, GPR50, SLC17A7, CCDC141, THBS2, ABCC4, LGALS9, PDCD1, SOWAHA, MAB21L2, PNOC, BEX5, ALDH1A2, SEC14L2, RILPL2, SLC12A8, DRD2, DLGAP2, DUSP5, OSTN, CORO6, PAQR9, C11orf96, FBLN5, PRICKLE3, CTU1, RCVRN, GTF2IRD2B, COL24A1, ALS2CL, MOCS1, SMARCA2, CCDC9B, CLVS1, ARMH4, HCRTR2, SERTAD4, GDF9, LRRN2, ZDHHC19, KCNH8, HPCA, PIK3AP1, EDA2R, ACOT4, KCNMB2, INKA1, BAZ1A, ARMH1, MT2A, TRNP1, RPL11, CCR5, GPR101, GNB4, KCNJ5, CHRFAM7A, CFAP97D1, SYT10, C22orf42, NXNL2, CALCRL, SLC18A3, BMPER, SLC24A4, ENTPD3, PEG10, ZNF385B, CDH8, GRM5, SPON2, EMP1, MEF2C, FLRT3, PDE10A, CYB561, CRH, VEGFB, DHX58, WWC1, PC, ABLIM1, RASSF6, ADAM33, PPL, MYO5C, SCN2B, LRRTM3, NTRK2, BRINP1, BOK, AMBN, KAZALD1, TTYH1, CACFD1, OR1F1, IFI27, BMP8B, ADAM12, SNX10, ADAMTS8, MIXL1, KCNJ6, RADX, HERC6, PRKG2, TRIB3, HMCN2, LPCAT2, EYA1, HFM1, FRMD7, FBLN2, BDH1, FAM163B, RPL9, RPSA2, PCDH11Y, SYT17, ECM1
